Paper: PMC12521732
Gene lists read by software from the paper's tables and supplementary files (Rummagene). Names were converted to human gene symbols, whatever the organism studied; row order is not kept.

Column: 12672_2025_3572_MOESM4_ESM.xlsx-Sheet1-Gene
Genes (174): ATG101, ACTB, STOML2, VPS4B, S100PBP, JAK1, EMC6, TRAF2, FITM2, ERP44, EMC8, NUP188, OTUD5, PTAR1, EMC4, UBR5, BRPF1, CALR, VPS13A, NDUFA13, BCL2L1, NDUFAF6, DOT1L, KMT2A, PDCD6IP, ARF6, WDR83, PI4KB, PDIA3, OTULIN, KAT6A, MGAT1, JAGN1, RCE1, IFNGR2, IPPK, VPS16, SETDB1, EMC2, TMEM127, B2M, PPP2R3C, HEXIM1, ACAD9, TBK1, SPCS1, PIGK, GPAA1, SLC25A32, BECN1, PIGQ, EMC3, WWP2, ATG9A, JAK2, HDGFL2, NXT1, LIPT2, NCBP1, PSMG1, MED24, CUL3, GALE, SOCS1, RNF31, RBM15, F8A1, NPLOC4, HCFC2, STAT2, HDAC1, UBE2G2, DNTTIP1, CFLAR, SETD1A, TAB1, MOGS, PKN2, ATG3, CHMP5, VPS29, IST1, ATG14, PCED1B, HIRA, DET1, UFC1, AHSA1, SARNP, COX6C, JMJD6, KLF16, EIF3H, ATG7, SMG7, PPP1R8, ATG10, TAPBP, DPH5, RIC1, GLS, ATXN7L3, TAP1, VDAC2, STAT1, PIGS, HEMK2, MTA2, AGO2, SUSD6, TNFRSF1B, TNFAIP3, FNTB, IKBKG, USP7, TRPM7, FADD, UXS1, ATG12, BRAT1, FAS, CAD, TFRC, PPP2R2A, IRF1, DICER1, WIPI2, TMEM208, TGFBR2, MED16, PIGT, PSMB9, PIGU, ATG5, TNFRSF1A, ATP13A1, BOLA3, SCAF4, MEN1, RB1CC1, PPP1CA, DCP1A, TRADD, IFNGR1, ZCCHC14, PTPN2, ZC3H3, RBCK1, INO80, CEP55, CHIC2, UFL1, IKBKB, TAP2, SRRT, WDR7, VPS35, PRKCSH, SRSF7, IRF9, MAP3K7, CREBBP, ERAP1, PDSS2, ADAR, MAPK1, PSMB8, MED23, TAB2, RGP1, UBE2N, HSPA13, PCBP2, YAP1

Column: 12672_2025_3572_MOESM7_ESM.xlsx-Sheet1-Energy_kcal_mol
Genes (7): TNFRSF1A, IFNGR2, ERP44, KMT2A, UBE2N, TRAF2, TAB1

Column: 12672_2025_3572_MOESM8_ESM.xlsx-Sheet1-Unnamed_1
Genes (5): TAB1, TNFRSF1B, TNFAIP3, TNFRSF1A, TRAF2
